Paper: PMC2386754
Gene lists read by software from the paper's tables and supplementary files (Rummagene). Names were converted to human gene symbols, whatever the organism studied; row order is not kept.

Column: 441_2007_Article_555.nxml--Cell-surface_marker
Caption: both tissue-harvesting sites were demonstrated to be homogeneous populations staining positive for stem-cell-associated markers CD**3**  Surface-marker expression of human cultured ASC at passages 3–4. Results are expressed as mean fluorescence (MF), with isotype control <4.25 (− MF<8.5; + 8.5<MF<100; ++ 100<MF<1000; +++ MF>1000)CD29CD31CD34CD45CD54CD90CD105CD106CD146CD166HLA-ABCHLA-DR
Genes (9): MCAM, THY1, PECAM1, PTPRC, VCAM1, ALCAM, ICAM1, CD34, ITGB1
